Gene lists read by software from the paper's tables and supplementary files (Rummagene). Names were converted to human gene symbols, whatever the organism studied; row order is not kept.

Genes (63): ADORA2A, BTLA, CD160, CD244, CD27, CD274, CD276, CD28, CD40, CD40LG, CD48, CD70, CD80, CD86, CD96, CSF1R, CTLA4, CXCL12, CXCR4, ENTPD1, HAVCR2, HHLA2, ICOS, ICOSLG, IDO1, IL10, IL10RB, IL2RA, IL6, IL6R, KDR, KLRC1, KLRK1, LAG3, LGALS9, LTA, MICB, NECTIN2, NT5E, PDCD1, PDCD1LG2, PVR, STING1, TGFB1, TGFBR1, TIGIT, TMIGD2, TNFRSF13C, TNFRSF14, TNFRSF17, TNFRSF18, TNFRSF25, TNFRSF4, TNFRSF8, TNFRSF9, TNFSF13, TNFSF13B, TNFSF14, TNFSF15, TNFSF4, TNFSF9, ULBP1, VTCN1
Column: Table_3.DOCX-0-Unnamed_0
Caption: the relationship between CD38 and memory immune cells was not strong (Figure 5E and **Supplementary Table S3**)  Spearman correlation analysis between expression of CD38 and Immunomodulator in epithelial ovarian cancer from TISIDB database  Click here for additional data file

Genes (80): BCL6, BLK, CCL2, CCR7, CCR8, CD163, CD19, CD2, CD3D, CD3E, CD3G, CD4, CD68, CD79A, CD86, CD8A, CD8B, CSF2, CTLA4, CXCL10, CXCL13, CXCL8, CXCL9, CXCR5, EOMES, FOXP3, GATA3, GZMA, GZMB, GZMH, GZMK, GZMM, HIF1A, HLA-DMA, HLA-DPA1, HLA-DPB1, HLA-DQA1, HLA-DQB1, HLA-DRA, IDO1, IFNG, IKZF2, IL10, IL12A, IL13, IL17A, IL18, IL1A, IL1B, IL21, IL23A, IL6, IRF5, KIR2DL1, KIR2DL3, KIR2DL4, KIR2DS4, KIR3DL1, KIR3DL2, KIR3DL3, LAG3, LCK, MS4A1, MS4A4A, NOS2, PDCD1, PRF1, PTGS2, RORC, STAT1, STAT3, STAT4, STAT5A, STAT5B, STAT6, TBX21, TGFB1, TIGIT, TNF, VSIG4
Column: fgene-11-00369.nxml--Unnamed_1
Caption: T cells, CD4+ T cells, B cells, macrophages, neutrophils, and dendritic cells in EOC (**Table 2**)  Correlation analysis between CD38 and relate genes and markers of immune cells in TIMERImmunegeneCD3DCD3ECD3GCD2CD4CD8ACD8BTBX21EOMESLCKIFNGPRF1GZMAGZMBGZMHGZMKGZMMCXCL9CXCL10TNFSTAT4STAT1GATA3STAT6STAT5AIL13CXCR5CXCL13BCL6IL21IL17ARORCIL23ASTAT3FOXP3IKZF2IL10TGFB1CCR8STAT5BCTLA4PDCD1LAG3PDL1/CD274TIM3/HAVCR2TIGITPTGS2IL8IL1AIL1BIL18IL6IL12AIDO1NOS2HIF1AHLA-DPA1HLA-DPB1HLA-DQA1HLA-DRAHLA-DMAHLA-DQB1BDCA-1/CD1CBDCA-4/NRP1CD11C/ITGAXBLKCD19MS4A1CD79ACD86CD115/CSF1RCCL2CD68CSF2INOS/NOS2IRF5COX2/PTGS2CD163VSIG4MS4A4ACD66B/CEACAM8CD11B/ITGAMCCR7KIR2DL1KIR2DL3KIR2DL4KIR3DL1KIR3DL2KIR3DL3KIR2DS4

Paper: PMC7203480
